Source: Rummagene, which extracts columns of genes from supplementary tables. Genes are given as human symbols even where the study used another organism, and not in the table's order.

Genes (12): CANX, CD1D, CD4, CTSB, CTSL, HLA-DQA1, HSP90AA1, HSPA8, KLRC1, LGMN, PDIA3, PSME2
Column: pone.0124086.s008.docx-0-Gene_symbol
Caption: study, H1N1-SS2 co-infection enhanced several genes expression responsible for the antigen processing and presentation (**S8 Data**)  The DE genes with antigen processing and presentation in each group.The DE genes associated with antigen processing and presentation were assigned based on GO term and manual annotation. Manual annotations were listed in italics. Many genes with multiple functions were only listed in one category.(DOCX)  Click here for additional data file

Genes (15): CLEC5A, CTLA4, CXCL12, EPO, EPOR, FCAR, IL17D, KITLG, NCF4, SELENOS, SIGLEC1, TGFB2, TLR9, VEGFA, VPS45
Column: pone.0124086.pdf-1-protein_C_receptor_endothelial

Genes (14): ACVR2A, AMHR2, BLNK, BMPR1B, CCL3, CX3CL1, CXCR4, CYBB, IL13RA1, IL17D, IL6ST, NCF2, STAT5B, TIRAP
Column: pone.0124086.pdf-3-Unnamed_1

Genes (17): APC, BCL2L11, BCL2L14, BIRC2, CASP2, CASP3, CASP4, CIDEC, DDIT3, FASLG, GZMB, HUWE1, TNFAIP8, TNFRSF10A, TNFRSF11B, TNFRSF1B, TNFRSF8
Column: pone.0124086.pdf-4-C1D_nuclear_receptor_corepressor

Genes (8): CD14, CD163, CD1D, IL17D, IL1R2, NCF4, TLR2, TLR9
Column: pone.0124086.pdf-5-Genes

Genes (18): BCL2L11, CASP2, CASP3, CCL2, CD14, CD163, CD1D, FASLG, GAPDH, IL17D, IL1R2, IL6, MYD88, NCF4, TLR2, TLR4, TLR9, TNFRSF8
Column: pone.0124086.s001.docx-0-Genes
Caption: and all gene expressions were normalized to GAPDH. The primers used are listed in **S1 Data**  Primers used for qRT-PCR validation.(DOCX)  Click here for additional data file

Genes (11): C1QB, C1R, C1S, C5AR1, C6, CD59, F13A1, KNG1, PLAT, PROCR, SERPING1
Column: pone.0124086.s009.docx-0-Gene_symbol
Caption: related to complement system were upregulated, which included C1R, C1S, C5AR1, C6, and KNG1 (**S9 Data**)  The DE genes associated with Complement and coagulation cascades in each group.The DE genes associated with Complement and coagulation cascades were assigned based on GO term and manual annotation. Manual annotations were listed in italics. Many genes with multiple functions were only listed in one category.(DOCX)  Click here for additional data file

Paper: PMC4407888
